Paper: PMC4996410
Gene lists read by software from the paper's tables and supplementary files (Rummagene). Names were converted to human gene symbols, whatever the organism studied; row order is not kept.

Column: microarrays-04-00490.nxml--Gene
Caption: within the regions of LCSH common to both affected siblings yielded seven candidate genes (**Table 2**)  Candidate ataxia genes located in the regions of LCSH common to both affected siblings, identified by searching OMIM genes for the specific clinical feature “ataxia”. Abbreviations: AR, autosomal recessive; AR, autosomal dominantCOQ2GRID2TTPACYP7B1PEX2SACSATP8A2
Genes (7): GRID2, ATP8A2, COQ2, PEX2, CYP7B1, TTPA, SACS
